Paper: PMC8292482 (part 3 of 4)
Source: Rummagene, which extracts columns of genes from supplementary tables. Genes are given as human symbols even where the study used another organism, and not in the table's order.

Column: 41598_2021_92993_MOESM3_ESM.xlsx-sTable3-Unnamed_104
Caption: for WLI included locomotion, behavior, nervous system development, neuron projection and neurogenesis (Supplementary Table **S3**)  Supplementary Table S3
Genes (27): CYRIB ERLIN1 GABRB1 IDH2 KCNH3 KCNN4 KIF16B KIF3B LIMD1 MAPK8 NECAB3 NUP88 PDE8B RS1 SCN2B SHANK2 SPATA6 SPOCK1 SULF2 TCF4 TMC1 TPRG1L TRIP6 TTLL7 USH2A WDR1 WWC1

Column: 41598_2021_92993_MOESM3_ESM.xlsx-sTable3-Unnamed_105
Caption: for WLI included locomotion, behavior, nervous system development, neuron projection and neurogenesis (Supplementary Table **S3**)  Supplementary Table S3
Genes (26): ERN1 FAN1 GAP43 IL1RAPL1 KCNH8 KIF26B KIF3B KLHL21 LIMK1 MAST2 NEDD4L NUP98 PHF14 RTN4RL1 SCN8A SNAP25 SPEF2 SYCP1 SYT1 TENM3 TMEM266 TRIP6 TTC8 UTRN VRK1 WFS1

Column: 41598_2021_92993_MOESM3_ESM.xlsx-sTable3-Unnamed_106
Caption: for WLI included locomotion, behavior, nervous system development, neuron projection and neurogenesis (Supplementary Table **S3**)  Supplementary Table S3
Genes (21): FARP1 GCH1 INVS KCNIP1 KIAA1217 KLF7 KLHL21 LMX1A MCF2L NLGN1 OCA2 PLCB1 SCARB1 SH3GL1 SOS1 SSH2 TBPL1 TCF12 TENM4 VAMP1 WWC1

Column: 41598_2021_92993_MOESM3_ESM.xlsx-sTable3-Unnamed_107
Caption: for WLI included locomotion, behavior, nervous system development, neuron projection and neurogenesis (Supplementary Table **S3**)  Supplementary Table S3
Genes (21): ETS1 FBL GDF15 IRAK4 KCNJ2 KLHL1 LAMC1 LPAR3 MGAT5 NOS1 OLFM4 PLPP3 SDCBP2 SLC38A3 SPOCK1 STX4 TCF4 TFCP2L1 TPRG1L VEZT XCL1

Column: 41598_2021_92993_MOESM3_ESM.xlsx-sTable3-Unnamed_108
Caption: for WLI included locomotion, behavior, nervous system development, neuron projection and neurogenesis (Supplementary Table **S3**)  Supplementary Table S3
Genes (22): ETV6 FBN1 GHR ISG15 KCNK12 KMT2D LAMC1 LRFN5 LRP1 MICU3 NPC1 OPRM1 PRKCB SLC1A3 SLC8B1 STXBP5 SUFU TENM3 THRB TMC1 TTC8 WDR1

Column: 41598_2021_92993_MOESM3_ESM.xlsx-sTable3-Unnamed_109
Caption: for WLI included locomotion, behavior, nervous system development, neuron projection and neurogenesis (Supplementary Table **S3**)  Supplementary Table S3
Genes (20): EVI5 FBXL17 GIGYF2 KALRN KCNN4 LRP1 LRRN3 LYN MKKS NPFF OTOF PRKCQ SNRK SRGAP3 SUZ12 SYNPO2 TENM4 TIAM2 TRPM1 WRAP73

Column: 41598_2021_92993_MOESM3_ESM.xlsx-sTable3-Unnamed_110
Caption: for WLI included locomotion, behavior, nervous system development, neuron projection and neurogenesis (Supplementary Table **S3**)  Supplementary Table S3
Genes (20): EXOC4 FBXL4 GNAT2 KCNH3 KLHL21 LAMA3 LYN M1AP MAGI2 MKNK2 OPRM1 PARP10 SNX20 SSH2 SYT1 TCF4 TFAP2D TNFRSF21 TTC8 WWC1

Column: 41598_2021_92993_MOESM3_ESM.xlsx-sTable3-Unnamed_111
Caption: for WLI included locomotion, behavior, nervous system development, neuron projection and neurogenesis (Supplementary Table **S3**)  Supplementary Table S3
Genes (19): EXOC6B FGD4 GRB14 KCNIP1 LATS1 M1AP MAP7 MAPK8 MLPH OTOF PCSK5 PRLR SNX27 STK39 TAF1B THBS2 THRB TRIO UBE2J1

Column: 41598_2021_92993_MOESM3_ESM.xlsx-sTable3-Unnamed_112
Caption: for WLI included locomotion, behavior, nervous system development, neuron projection and neurogenesis (Supplementary Table **S3**)  Supplementary Table S3
Genes (19): EXT1 FGF12 GRID2 KCNK10 LFNG MAPK8 MAST2 MCF2 MTHFD1L PCSK5 PDE4D PTEN SNX29 STX4 TCF4 TIAM2 TMC1 TRIP11 XRCC4

Column: 41598_2021_92993_MOESM3_ESM.xlsx-sTable3-Unnamed_113
Caption: for WLI included locomotion, behavior, nervous system development, neuron projection and neurogenesis (Supplementary Table **S3**)  Supplementary Table S3
Genes (18): FA2H FGF13 GRM1 KCNQ3 LHX2 MAST2 MCM3AP METTL4 MTHFS PDE1B PEMT PTPN13 SPAG1 STXBP5 TENM4 TNFRSF21 TRAPPC9 UBE2J1

Column: 41598_2021_92993_MOESM3_ESM.xlsx-sTable3-Unnamed_114
Caption: for WLI included locomotion, behavior, nervous system development, neuron projection and neurogenesis (Supplementary Table **S3**)  Supplementary Table S3
Genes (19): FAM161B FLT1 GRM6 KIF16B LAMC1 LIMD1 MCPH1 METTL4 MITF MYH4 PDE4D PICALM PTPN2 SPTLC2 SYNPO2 TEX11 TRIO TRPM1 UCHL1

Column: 41598_2021_92993_MOESM3_ESM.xlsx-sTable3-Unnamed_115
Caption: for WLI included locomotion, behavior, nervous system development, neuron projection and neurogenesis (Supplementary Table **S3**)  Supplementary Table S3
Genes (19): CYRIB FLT3 GRTP1 KLF7 LIMK1 LIN7A MDM4 MITF MKKS MYL6B PDE8B PITPNB PTPRA STK32B SYT1 THBS2 TRIP11 TTC8 UNC5C

Column: 41598_2021_92993_MOESM3_ESM.xlsx-sTable3-Unnamed_116
Caption: for WLI included locomotion, behavior, nervous system development, neuron projection and neurogenesis (Supplementary Table **S3**)  Supplementary Table S3
Genes (19): FAN1 FSCN1 HACD2 KMT2D LMX1A LRP1 MEIS1 MKKS MMS19 MYO10 PEMT PLD3 RAB8A STK39 SYT9 TRIM37 UCHL1 VEGFC XRCC4

Column: 41598_2021_92993_MOESM3_ESM.xlsx-sTable3-Unnamed_117
Caption: for WLI included locomotion, behavior, nervous system development, neuron projection and neurogenesis (Supplementary Table **S3**)  Supplementary Table S3
Genes (17): FARP1 FSTL4 HDAC9 LPAR3 LRP10 MFAP5 MMS19 MTMR2 MYO16 PICALM PPP1R15B RAPGEF2 SUSD5 TM7SF3 TRPM1 UCHL5 VIT

Column: 41598_2021_92993_MOESM3_ESM.xlsx-sTable3-Unnamed_118
Caption: for WLI included locomotion, behavior, nervous system development, neuron projection and neurogenesis (Supplementary Table **S3**)  Supplementary Table S3
Genes (18): FBXL17 FSTL5 HOMER1 LAMA3 LRFN5 LYN MLLT3 MTMR2 MYH4 MYO1B PLPP3 PROM1 RBMS3 SYT1 TMC1 TTC8 UNC5C WDR1

Column: 41598_2021_92993_MOESM3_ESM.xlsx-sTable3-Unnamed_119
Caption: for WLI included locomotion, behavior, nervous system development, neuron projection and neurogenesis (Supplementary Table **S3**)  Supplementary Table S3
Genes (18): FBXL4 GAB1 HPCA LATS1 LRRN3 MAPK8 MMP1 MYH4 MYO10 MYT1L PRKCB PTDSS1 ROBO1 SYT9 TRIP6 USH2A UVRAG ZBTB7A

Column: 41598_2021_92993_MOESM3_ESM.xlsx-sTable3-Unnamed_120
Caption: for WLI included locomotion, behavior, nervous system development, neuron projection and neurogenesis (Supplementary Table **S3**)  Supplementary Table S3
Genes (17): FGF13 GABRB1 HSPBP1 LIMCH1 M1AP MEOX2 MMP16 MYO10 MYO16 NAV2 PRKCQ PTPN2 RSPO2 TBCK TTC8 VEGFC WRAP73

Column: 41598_2021_92993_MOESM3_ESM.xlsx-sTable3-Unnamed_121
Caption: for WLI included locomotion, behavior, nervous system development, neuron projection and neurogenesis (Supplementary Table **S3**)  Supplementary Table S3
Genes (15): FLT3 GABRB3 HTRA3 LIMD1 MAGI2 MGAT5 MPDZ MYO16 MYO1B NAV3 PTPRN2 RUNX3 TNNI3K UBE2J1 VIT

Column: 41598_2021_92993_MOESM3_ESM.xlsx-sTable3-Unnamed_122
Caption: for WLI included locomotion, behavior, nervous system development, neuron projection and neurogenesis (Supplementary Table **S3**)  Supplementary Table S3
Genes (16): FRMD4B GDF3 IAPP LIPC MAP7 MICU3 MTF2 MYO1B MYOCD NCS1 PRLR PXDN SCEL TP53RK VSNL1 XCL1

Column: 41598_2021_92993_MOESM3_ESM.xlsx-sTable3-Unnamed_123
Caption: for WLI included locomotion, behavior, nervous system development, neuron projection and neurogenesis (Supplementary Table **S3**)  Supplementary Table S3
Genes (15): FRYL GKAP1 IL1RAPL1 LPAR3 MCF2 MITF MTMR2 MYOCD NAV3 NELL2 PROM1 SEMA4D TPK1 WDR1 XPO1

Column: 41598_2021_92993_MOESM3_ESM.xlsx-sTable3-Unnamed_124
Caption: for WLI included locomotion, behavior, nervous system development, neuron projection and neurogenesis (Supplementary Table **S3**)  Supplementary Table S3
Genes (14): FSCN1 GLI3 INPP5J LRCH1 MCM3AP MKKS MYL3 NAV3 NBN NFX1 PRPF40A RAB13 SH2B2 TTLL7

Column: 41598_2021_92993_MOESM3_ESM.xlsx-sTable3-Unnamed_125
Caption: for WLI included locomotion, behavior, nervous system development, neuron projection and neurogenesis (Supplementary Table **S3**)  Supplementary Table S3
Genes (14): FSTL4 GLUL INVS MADD MCPH1 MLPH MYLK3 NBN NCS1 NLRC5 PTEN RAB14 SHANK2 VRK1

Column: 41598_2021_92993_MOESM3_ESM.xlsx-sTable3-Unnamed_126
Caption: for WLI included locomotion, behavior, nervous system development, neuron projection and neurogenesis (Supplementary Table **S3**)  Supplementary Table S3
Genes (14): FXN GRB10 IRAK4 MAGI2 MDM4 MRC1 MYO3B NCS1 NDUFS3 NTRK3 PTPN2 RAB8A SHISA6 WDFY3

Column: 41598_2021_92993_MOESM3_ESM.xlsx-sTable3-Unnamed_127
Caption: for WLI included locomotion, behavior, nervous system development, neuron projection and neurogenesis (Supplementary Table **S3**)  Supplementary Table S3
Genes (13): GAB1 GRIP1 ISG15 MAP7 MEIS1 MTMR2 MYOCD NDUFS3 NDUFS4 NUDT5 PTPRM RABEPK SIGLEC1

Column: 41598_2021_92993_MOESM3_ESM.xlsx-sTable3-Unnamed_128
Caption: for WLI included locomotion, behavior, nervous system development, neuron projection and neurogenesis (Supplementary Table **S3**)  Supplementary Table S3
Genes (13): GABRB1 GRM3 JAK1 MCC MFAP5 MYO10 MYT1L NDUFS4 NEDD4L PAK5 PTPRN2 RAPGEF2 SIPA1L2

Column: 41598_2021_92993_MOESM3_ESM.xlsx-sTable3-Unnamed_129
Caption: for WLI included locomotion, behavior, nervous system development, neuron projection and neurogenesis (Supplementary Table **S3**)  Supplementary Table S3
Genes (13): GALNT16 GTF2H3 JTB MCM3AP MLLT3 MYO1B NCS1 NEDD4L NEDD9 PAM RAB13 RBFOX1 SNAP25

Column: 41598_2021_92993_MOESM3_ESM.xlsx-sTable3-Unnamed_130
Caption: for WLI included locomotion, behavior, nervous system development, neuron projection and neurogenesis (Supplementary Table **S3**)  Supplementary Table S3
Genes (13): GALNTL6 GUSB KALRN MCPH1 MMP1 MYOCD NDUFV2 NEDD9 NEGR1 PARD3 RAB8A RFTN1 SORCS2

Column: 41598_2021_92993_MOESM3_ESM.xlsx-sTable3-Unnamed_131
Caption: for WLI included locomotion, behavior, nervous system development, neuron projection and neurogenesis (Supplementary Table **S3**)  Supplementary Table S3
Genes (13): GDF3 HACD2 KANSL1 MCTP1 MMP16 NAV3 NEBL NEGR1 NOX4 PARD3B RAD50 RIC1 SOS1

Column: 41598_2021_92993_MOESM3_ESM.xlsx-sTable3-Unnamed_132
Caption: for WLI included locomotion, behavior, nervous system development, neuron projection and neurogenesis (Supplementary Table **S3**)  Supplementary Table S3
Genes (13): GKAP1 HGD KAT6B MICU3 MPDZ NCS1 NECAB1 NOX4 NRXN2 PCCA RALY RNASET2 SPPL3

Column: 41598_2021_92993_MOESM3_ESM.xlsx-sTable3-Unnamed_133
Caption: for WLI included locomotion, behavior, nervous system development, neuron projection and neurogenesis (Supplementary Table **S3**)  Supplementary Table S3
Genes (13): GLB1L2 HMGB1 KAZN MMP1 MTF2 NECAB3 NEDD4L NRXN2 NTRK3 PDE10A RAPGEF2 RND2 SUFU

Column: 41598_2021_92993_MOESM3_ESM.xlsx-sTable3-Unnamed_134
Caption: for WLI included locomotion, behavior, nervous system development, neuron projection and neurogenesis (Supplementary Table **S3**)  Supplementary Table S3
Genes (13): GLI3 HSF2 KCNQ3 MRAP2 MTMR2 NEDD4L NEDD9 NTRK3 NUDT5 PDE11A RBM46 RNF180 TBCK

Column: 41598_2021_92993_MOESM3_ESM.xlsx-sTable3-Unnamed_135
Caption: for WLI included locomotion, behavior, nervous system development, neuron projection and neurogenesis (Supplementary Table **S3**)  Supplementary Table S3
Genes (12): GLUL IFT80 KDM5A MTMR2 MYL3 NEGR1 NKAIN3 NUDT5 NUP93 PDE4D RP9 TBL1X

Column: 41598_2021_92993_MOESM3_ESM.xlsx-sTable3-Unnamed_136
Caption: for WLI included locomotion, behavior, nervous system development, neuron projection and neurogenesis (Supplementary Table **S3**)  Supplementary Table S3
Genes (13): GMEB1 IGF1 KIF16B MYLK3 MYOCD NFIA NOX4 NUP93 NYAP2 PDE5A RND2 RPGR TCF4

Column: 41598_2021_92993_MOESM3_ESM.xlsx-sTable3-Unnamed_137
Caption: for WLI included locomotion, behavior, nervous system development, neuron projection and neurogenesis (Supplementary Table **S3**)  Supplementary Table S3
Genes (13): GSAP IGSF11 KIF26B MYO3B NAPB NFIB NRXN2 NYAP2 ODAM PDLIM5 SCFD1 SCN10A TLE1

Column: 41598_2021_92993_MOESM3_ESM.xlsx-sTable3-Unnamed_138
Caption: for WLI included locomotion, behavior, nervous system development, neuron projection and neurogenesis (Supplementary Table **S3**)  Supplementary Table S3
Genes (13): GUSB IL17RA KLHL1 MYOCD NBAS NID1 NTRK3 ODAM ODF2L PDPK1 SCN1A SEC11C TLR5

Column: 41598_2021_92993_MOESM3_ESM.xlsx-sTable3-Unnamed_139
Caption: for WLI included locomotion, behavior, nervous system development, neuron projection and neurogenesis (Supplementary Table **S3**)  Supplementary Table S3
Genes (13): HACD2 IL24 KLHL4 MYT1L NCBP1 NLGN1 NUP93 ODF2L PAK5 PHF2 SELE SEMA3C TMEM65

Column: 41598_2021_92993_MOESM3_ESM.xlsx-sTable3-Unnamed_140
Caption: for WLI included locomotion, behavior, nervous system development, neuron projection and neurogenesis (Supplementary Table **S3**)  Supplementary Table S3
Genes (12): HGD IPO11 KMT2D NCS1 NOS1 PACS1 PAK5 PAM PIK3C2B SEMA4D SH3BGRL2 TNFRSF21

Column: 41598_2021_92993_MOESM3_ESM.xlsx-sTable3-Unnamed_141
Caption: for WLI included locomotion, behavior, nervous system development, neuron projection and neurogenesis (Supplementary Table **S3**)  Supplementary Table S3
Genes (11): HHAT IQGAP2 NDUFV2 NEDD4L NPFF PAM PARD3 PLD1 SERPINA7 SLC16A11 TNNI3K

Column: 41598_2021_92993_MOESM3_ESM.xlsx-sTable3-Unnamed_142
Caption: for WLI included locomotion, behavior, nervous system development, neuron projection and neurogenesis (Supplementary Table **S3**)  Supplementary Table S3
Genes (12): HMGB1 IRS1 LAMA3 NEBL NIPA1 NRAP PARD3 PARD3B PLEK SH2B2 SLC16A13 TRAF3

Column: 41598_2021_92993_MOESM3_ESM.xlsx-sTable3-Unnamed_143
Caption: for WLI included locomotion, behavior, nervous system development, neuron projection and neurogenesis (Supplementary Table **S3**)  Supplementary Table S3
Genes (12): HSF2 ITGBL1 LATS1 NECAB1 NIPAL2 NRG3 PARD3B PARVA PRDM5 SHANK2 SLC29A3 TRIP6

Column: 41598_2021_92993_MOESM3_ESM.xlsx-sTable3-Unnamed_144
Caption: for WLI included locomotion, behavior, nervous system development, neuron projection and neurogenesis (Supplementary Table **S3**)  Supplementary Table S3
Genes (12): HTR4 KCNE2 LHX2 NECAB3 NLGN1 NUMA1 PARVA PCSK5 PRKCQ SHISA6 SLC30A4 TSPAN5

Column: 41598_2021_92993_MOESM3_ESM.xlsx-sTable3-Unnamed_145
Caption: for WLI included locomotion, behavior, nervous system development, neuron projection and neurogenesis (Supplementary Table **S3**)  Supplementary Table S3
Genes (11): IARS2 KCNJ2 LIFR NEDD4L NUP210L PCSK5 PDE4D PRKCZ SLC30A4 SLC30A7 UBASH3A

Column: 41598_2021_92993_MOESM3_ESM.xlsx-sTable3-Unnamed_146
Caption: for WLI included locomotion, behavior, nervous system development, neuron projection and neurogenesis (Supplementary Table **S3**)  Supplementary Table S3
Genes (12): IFT80 KCNN4 LIMCH1 NEGR1 NOS1 NYAP2 PDE4D PDGFC PTK7 SLC30A7 SLC9A9 UCHL1

Column: 41598_2021_92993_MOESM3_ESM.xlsx-sTable3-Unnamed_147
Caption: for WLI included locomotion, behavior, nervous system development, neuron projection and neurogenesis (Supplementary Table **S3**)  Supplementary Table S3
Genes (12): IGF1 KIF3B LIMK1 NFIA NPC1 OCA2 PDGFC PDLIM5 PTMS SLC9A2 SNAP25 UNC5CL

Column: 41598_2021_92993_MOESM3_ESM.xlsx-sTable3-Unnamed_148
Caption: for WLI included locomotion, behavior, nervous system development, neuron projection and neurogenesis (Supplementary Table **S3**)  Supplementary Table S3
Genes (13): IL24 KLHDC7A LIPC NFIB NPFF OLFM4 PDILT PDLIM5 PDPK1 RAB14 SLC9A9 SNX20 USP15

Column: 41598_2021_92993_MOESM3_ESM.xlsx-sTable3-Unnamed_149
Caption: for WLI included locomotion, behavior, nervous system development, neuron projection and neurogenesis (Supplementary Table **S3**)  Supplementary Table S3
Genes (12): IPO11 KLHL21 LMO7 NID1 NUMA1 OPRM1 PDPK1 PHF2 RAF1 SLCO1A2 SORCS2 VAMP1

Column: 41598_2021_92993_MOESM3_ESM.xlsx-sTable3-Unnamed_150
Caption: for WLI included locomotion, behavior, nervous system development, neuron projection and neurogenesis (Supplementary Table **S3**)  Supplementary Table S3
Genes (12): IQGAP2 KLHL29 LONRF3 NLGN1 NUP88 OTOF PHF2 PIK3C2B RASSF5 SMDT1 SPPL3 VEGFC

Column: 41598_2021_92993_MOESM3_ESM.xlsx-sTable3-Unnamed_151
Caption: for WLI included locomotion, behavior, nervous system development, neuron projection and neurogenesis (Supplementary Table **S3**)  Supplementary Table S3
Genes (12): IRS1 KLHL42 LPAR3 NOS1 NUP98 PBX3 PIK3C2B PLCG2 REM2 SNAP25 ST6GALNAC3 VSNL1

Column: 41598_2021_92993_MOESM3_ESM.xlsx-sTable3-Unnamed_152
Caption: for WLI included locomotion, behavior, nervous system development, neuron projection and neurogenesis (Supplementary Table **S3**)  Supplementary Table S3
Genes (12): ITGA8 KTN1 LRBA NPFF OCA2 PCSK5 PLCG2 PLD1 RERE SORCS2 SYN2 WFS1

Column: 41598_2021_92993_MOESM3_ESM.xlsx-sTable3-Unnamed_153
Caption: for WLI included locomotion, behavior, nervous system development, neuron projection and neurogenesis (Supplementary Table **S3**)  Supplementary Table S3
Genes (11): KCNE2 LRCH1 NRAP OPRM1 PDE1B PLD1 PLEK RERG SOS1 SYNE3 WWC3

Column: 41598_2021_92993_MOESM3_ESM.xlsx-sTable3-Unnamed_154
Caption: for WLI included locomotion, behavior, nervous system development, neuron projection and neurogenesis (Supplementary Table **S3**)  Supplementary Table S3
Genes (12): KCNIP1 LRFN5 NRG3 OTOF PDE4D PLEK PLEKHA7 PLXNA4 RHOD SPPL3 TAP2 ZBTB7A

Column: 41598_2021_92993_MOESM3_ESM.xlsx-sTable3-Unnamed_155
Caption: for WLI included locomotion, behavior, nervous system development, neuron projection and neurogenesis (Supplementary Table **S3**)  Supplementary Table S3
Genes (12): KCNJ2 LRRC25 NUMA1 PARD3B PEAK1 PLEKHA7 PLXNA4 POU3F3 RHOJ SSH2 TAPT1 ZDHHC7

Column: 41598_2021_92993_MOESM3_ESM.xlsx-sTable3-Unnamed_156
Caption: for WLI included locomotion, behavior, nervous system development, neuron projection and neurogenesis (Supplementary Table **S3**)  Supplementary Table S3
Genes (13): KLHL21 LDLRAD1 LRRN3 NUP210L PARD6G PEMT PLXNA4 PRDM5 PRKCQ RNF144B STAT5B TM7SF2 ZNF423

Column: 41598_2021_92993_MOESM3_ESM.xlsx-sTable3-Unnamed_157
Caption: for WLI included locomotion, behavior, nervous system development, neuron projection and neurogenesis (Supplementary Table **S3**)  Supplementary Table S3
Genes (12): KTN1 LIN7A M1AP NYAP2 PCSK5 PHF14 PRDM5 PRKCQ PRKCZ RNF170 SUFU TM9SF2

Column: 41598_2021_92993_MOESM3_ESM.xlsx-sTable3-Unnamed_158
Caption: for WLI included locomotion, behavior, nervous system development, neuron projection and neurogenesis (Supplementary Table **S3**)  Supplementary Table S3
Genes (10): LITAF MADD OCA2 PDE4D PHLPP2 PRKCQ PRKCZ ROR1 SYN2 TMEM117

Column: 41598_2021_92993_MOESM3_ESM.xlsx-sTable3-Unnamed_159
Caption: for WLI included locomotion, behavior, nervous system development, neuron projection and neurogenesis (Supplementary Table **S3**)  Supplementary Table S3
Genes (10): LONRF3 MAGI2 OLFM4 PDE8B PICALM PRKCZ PTK7 RORB SLC35D4 SYNE3

Column: 41598_2021_92993_MOESM3_ESM.xlsx-sTable3-Unnamed_160
Caption: for WLI included locomotion, behavior, nervous system development, neuron projection and neurogenesis (Supplementary Table **S3**)  Supplementary Table S3
Genes (10): LRP1 MAP7 OPRM1 PEAK1 PITPNB PTK7 PTPDC1 RPS6KA5 TAPT1 TPCN1

Column: 41598_2021_92993_MOESM3_ESM.xlsx-sTable3-Unnamed_161
Caption: for WLI included locomotion, behavior, nervous system development, neuron projection and neurogenesis (Supplementary Table **S3**)  Supplementary Table S3
Genes (11): LRP10 MAPKAP1 OTOF PEX14 PITX3 PTPDC1 PTPRD RAB14 RRAS2 TBL1X TRAPPC2L

Column: 41598_2021_92993_MOESM3_ESM.xlsx-sTable3-Unnamed_162
Caption: for WLI included locomotion, behavior, nervous system development, neuron projection and neurogenesis (Supplementary Table **S3**)  Supplementary Table S3
Genes (11): LRRIQ1 MARCHF1 PBX3 PICALM PLCB1 PTPRD PTPRZ1 RAB3GAP2 RS1 TFF1 TRIP11

Column: 41598_2021_92993_MOESM3_ESM.xlsx-sTable3-Unnamed_163
Caption: for WLI included locomotion, behavior, nervous system development, neuron projection and neurogenesis (Supplementary Table **S3**)  Supplementary Table S3
Genes (12): LACTB2 LYN MCF2 PCSK5 PIGR PLD3 PTPRZ1 PXDN RABEP1 RTN4RL1 THRB UBASH3A

Column: 41598_2021_92993_MOESM3_ESM.xlsx-sTable3-Unnamed_164
Caption: for WLI included locomotion, behavior, nervous system development, neuron projection and neurogenesis (Supplementary Table **S3**)  Supplementary Table S3
Genes (12): LITAF M1AP MCM10 PDE1B PIK3C2B PLEKHA5 PXDN RAB14 RAF1 RXRG TNNI3K UCHL1

Column: 41598_2021_92993_MOESM3_ESM.xlsx-sTable3-Unnamed_165
Caption: for WLI included locomotion, behavior, nervous system development, neuron projection and neurogenesis (Supplementary Table **S3**)  Supplementary Table S3
Genes (12): LPP MAPK8 MCM3AP PDE4D PITPNB PLLP RAB14 RAB3GAP2 RASSF5 SCARB1 TPCN1 VAMP1

Column: 41598_2021_92993_MOESM3_ESM.xlsx-sTable3-Unnamed_166
Caption: for WLI included locomotion, behavior, nervous system development, neuron projection and neurogenesis (Supplementary Table **S3**)  Supplementary Table S3
Genes (12): LRP1 MAST2 MCPH1 PEAK1 PKIA PLPP3 RAB3GAP2 RAF1 RB1 SDCBP2 USH2A VEZT

Column: 41598_2021_92993_MOESM3_ESM.xlsx-sTable3-Unnamed_167
Caption: for WLI included locomotion, behavior, nervous system development, neuron projection and neurogenesis (Supplementary Table **S3**)  Supplementary Table S3
Genes (12): LSAMP MCF2L MDM4 PEMT PLCB1 PLPPR1 RAF1 RB1 REM2 SH3RF1 VAMP1 VPS51

Column: 41598_2021_92993_MOESM3_ESM.xlsx-sTable3-Unnamed_168
Caption: for WLI included locomotion, behavior, nervous system development, neuron projection and neurogenesis (Supplementary Table **S3**)  Supplementary Table S3
Genes (11): LTN1 MEIS1 MITF PHF14 PLLP POLR1B RB1 RERE SLC11A2 VEGFC VTI1A

Column: 41598_2021_92993_MOESM3_ESM.xlsx-sTable3-Unnamed_169
Caption: for WLI included locomotion, behavior, nervous system development, neuron projection and neurogenesis (Supplementary Table **S3**)  Supplementary Table S3
Genes (11): LYN METTL21A MKKS PHLPP2 PRKCB RERE RERG RHOD SLC1A3 VSNL1 WDR44

Column: 41598_2021_92993_MOESM3_ESM.xlsx-sTable3-Unnamed_170
Caption: for WLI included locomotion, behavior, nervous system development, neuron projection and neurogenesis (Supplementary Table **S3**)  Supplementary Table S3
Genes (11): M1AP MIPOL1 MKNK2 PICALM PRKCQ RERG RHOD RHOJ SLIT3 WDR1 WFS1

Column: 41598_2021_92993_MOESM3_ESM.xlsx-sTable3-Unnamed_171
Caption: for WLI included locomotion, behavior, nervous system development, neuron projection and neurogenesis (Supplementary Table **S3**)  Supplementary Table S3
Genes (11): MAN1A1 MLIP MLPH PITPNB PRLR RHOD RHOJ RRAS2 SMOC1 WFS1 ZDHHC1

Column: 41598_2021_92993_MOESM3_ESM.xlsx-sTable3-Unnamed_172
Caption: for WLI included locomotion, behavior, nervous system development, neuron projection and neurogenesis (Supplementary Table **S3**)  Supplementary Table S3
Genes (12): MAP4K1 MLLT3 MMS19 PITX3 PRLR PROM1 RHOJ ROR1 S1PR1 SNED1 WIPF3 ZDHHC7

Column: 41598_2021_92993_MOESM3_ESM.xlsx-sTable3-Unnamed_173
Caption: for WLI included locomotion, behavior, nervous system development, neuron projection and neurogenesis (Supplementary Table **S3**)  Supplementary Table S3
Genes (10): MCF2L MMP1 PLCB1 PRPF40A ROR1 RPS6KA5 SCARB1 SNRK ZBTB20 ZDHHC9

Column: 41598_2021_92993_MOESM3_ESM.xlsx-sTable3-Unnamed_174
Caption: for WLI included locomotion, behavior, nervous system development, neuron projection and neurogenesis (Supplementary Table **S3**)  Supplementary Table S3
Genes (10): MEOX2 MPDZ MSI2 PLD3 PTEN RPS6KA5 RS1 SCFD1 SNX20 ZBTB7A

Column: 41598_2021_92993_MOESM3_ESM.xlsx-sTable3-Unnamed_175
Caption: for WLI included locomotion, behavior, nervous system development, neuron projection and neurogenesis (Supplementary Table **S3**)  Supplementary Table S3
Genes (10): MGAT5 MRAP2 MTHFD1L PLEKHA5 PTPN2 RRP15 RTN4RL1 SCN1A SNX27 ZNF423

Column: 41598_2021_92993_MOESM3_ESM.xlsx-sTable3-Unnamed_176
Caption: for WLI included locomotion, behavior, nervous system development, neuron projection and neurogenesis (Supplementary Table **S3**)  Supplementary Table S3
Genes (9): MKKS MTF2 MTMR2 PLLP PTPRG RS1 RXRG SCN2B SNX29

Column: 41598_2021_92993_MOESM3_ESM.xlsx-sTable3-Unnamed_177
Caption: for WLI included locomotion, behavior, nervous system development, neuron projection and neurogenesis (Supplementary Table **S3**)  Supplementary Table S3
Genes (8): MKNK2 MTMR2 PLPP3 PTPRK RTN4RL1 S1PR1 SCN8A SPAG1

Column: 41598_2021_92993_MOESM3_ESM.xlsx-sTable3-Unnamed_178
Caption: for WLI included locomotion, behavior, nervous system development, neuron projection and neurogenesis (Supplementary Table **S3**)  Supplementary Table S3
Genes (9): MLPH MTUS2 MYH4 PLPPR1 PTPRM RXRG SART3 SDCCAG8 SPTLC2
